Paper: PMC11145230
Source: Rummagene, which extracts columns of genes from supplementary tables. Genes are given as human symbols even where the study used another organism, and not in the table's order.

Column: pnas.2316176121.sapp.pdf-0-FOXG1
Genes (14): RBFOX3, DLG4, NR4A2, TH, MAP2, MEIS2, MBP, GFAP, OLIG2, NANOG, GSX2, SOX2, NKX2-1, OTX2
